Paper: PMC12460838 (part 4 of 6)
Source: Rummagene, which extracts columns of genes from supplementary tables. Genes are given as human symbols even where the study used another organism, and not in the table's order.

Column: 41467_2025_62419_MOESM16_ESM.xlsx-Supplementary_Data_14-Unnamed_1
Genes (1800): A4GALT, A4GNT, AAGAB, AAMDC, ABCA1, ABCA10, ABCA5, ABCA6, ABCA9, ABCB9, ABCG5, ABCG8, ABHD10, ABHD15, ABHD17C, ABHD2, ABI2, ABI3, ACAD10, ACAP1, ACAT2, ACBD4, ACO2, ACOT1, ACOT2, ACOX1, ACP2, ACSM6, ACSS2, ACTR10, ACTR1A, ACVR2B, ACYP1, ADAM15, ADAMTS13, ADAMTS7, ADAMTSL2, ADAMTSL4, ADAP1, ADCY3, ADGRL2, ADK, ADORA1, ADPGK, AGAP5, AGBL2, AGO2, AGPAT4, AGPS, AHCY, AIDA, AK5, AKAP6, ALAS1, ALDH1A2, ALDH2, ALKAL2, ALKBH5, AMBRA1, AMIGO1, AMIGO3, AMT, AMZ1, ANGPTL4, ANGPTL6, ANKFY1, ANKRD10, ANKRD13B, ANKRD44, ANKRD9, ANO1, ANO2, ANXA11, ANXA4, ANXA9, AOC1, AOC3, AOPEP, AP1M2, AP3B1, AP3B2, AP3M1, AP4B1, APEH, APH1A, APOA1, APOA5, APOB, APOC1, APOC2, APOC4, APOE, APOH, AQP11, AREL1, ARF4, ARFGAP2, ARHGAP1, ARHGAP10, ARHGAP15, ARHGAP24, ARHGAP26, ARHGAP27, ARHGAP42, ARHGAP9, ARHGEF2, ARHGEF25, ARHGEF26, ARHGEF7, ARID4A, ARIH2, ARL13B, ARL17A, ARL17B, ARL3, ARL6IP4, ARLN, ARMC8, ARMH3, ARMH4, ARMS2, ARNT, ARNT2, AS3MT, ASAH1, ASAH2, ASH1L, ASIC3, ASIP, ASZ1, ATAD2, ATAD2B, ATAD5, ATG13, ATG4D, ATG9B, ATIC, ATP1B1, ATP2A3, ATP2B1, ATP2B2, ATP5F1B, ATP5MC1, ATP5MK, ATP6V0A1, ATP6V0A2, ATPAF2, ATXN1, ATXN1L, ATXN2, ATXN7L2, AXL, B3GNT3, B3GNT8, B4GALNT2, B9D2, BACH1, BAG2, BAG3, BAG5, BASP1, BAZ2A, BBS4, BCAM, BCAP29, BCAR1, BCAS3, BCKDHA, BCKDK, BCL2L15, BCL7C, BECN1, BEND6, BEST3, BFSP1, BGLAP, BLK, BLMH, BLTP3A, BLZF1, BMP1, BMPR2, BNIP1, BOLA1, BOLL, BORCS7, BRAP, BRD3, BRD8, BROX, BSN, BSND, BTBD1, BTBD16, BTN3A2, BUD13, C12orf43, C15orf40, C19orf38, C1QTNF4, C1R, C1S, C1orf122, C1orf167, C1orf185, C1orf54, C1orf74, C20orf173, C22orf39, C2CD4D, C2orf68, C2orf69, C3orf22, C3orf62, C4BPA, C4BPB, C5orf47, C6orf163, CA14, CABCOCO1, CABLES1, CACFD1, CALCOCO2, CALCRL, CALHM1, CALHM2, CALHM3, CAMK1D, CAMK2D, CAMK2G, CAMKK2, CAMKV, CAND2, CAPG, CARD8, CARF, CARM1, CARMIL1, CARS2, CASC3, CASQ2, CAST, CASTOR1, CASZ1, CATSPER2, CATSPERB, CAV1, CAV2, CAVIN1, CBLC, CBR4, CBX5, CCDC134, CCDC141, CCDC157, CCDC158, CCDC181, CCDC38, CCDC62, CCDC63, CCDC71, CCDC71L, CCDC85C, CCDC92, CCDC97, CCNL1, CCR10, CCT2, CD28, CDC123, CDC14B, CDC23, CDC25C, CDC27, CDC42, CDC42SE1, CDC45, CDH13, CDHR4, CDK12, CDK2AP1, CDK3, CDK6, CDK8, CDKN1A, CDKN2A, CDKN2B, CDKN2C, CDKN2D, CEBPG, CEL, CELA3B, CELF1, CELF3, CELSR2, CELSR3, CEMIP, CENPM, CENPO, CENPW, CEP112, CEP250, CEP68, CEP70, CEP85L, CERS2, CETP, CFAP119, CFAP161, CFAP206, CFAP43, CFAP58, CFAP70, CFDP1, CFL2, CFTR, CGA, CGN, CHADL, CHCHD1, CHMP3, CHRM4, CHRNA3, CHRNA5, CHRNB1, CHRNB4, CHST13, CHST6, CHST8, CIART, CKAP5, CKB, CKM, CKMT1A, CLCN6, CLDN5, CLK2, CLNS1A, CLP1, CLSTN3, CMTM5, CMTR2, CNBD2, CNNM2, CNPY3, CNRIP1, CNTNAP1, COASY, COG5, COL17A1, COL4A1, COL4A2, COL7A1, COMTD1, COPS4, COPZ1, COQ10B, CORO6, COX19, CPEB1, CPEB4, CPNE1, CPNE5, CPS1, CPSF7, CREB3L1, CREB5, CREBRF, CRHR1, CRIM1, CRLF1, CRLF3, CSE1L, CSF3, CSRNP1, CSTPP1, CTDNEP1, CTDSPL, CTF1, CTNNA1, CTPS1, CTRB1, CTRB2, CTSA, CTSB, CTSH, CTSK, CTSS, CTSW, CTTNBP2, CUEDC2, CUL7, CUX2, CXCL12, CYB561D1, CYB5D2, CYB5R3, CYP17A1, CYP20A1, CYP27C1, CYP2A6, CYP2C8, CYP2D6, CYP46A1, CYP4V2, CYTH1, DAB2IP, DAG1, DAGLB, DALRD3, DAP3, DCAF4, DCAKD, DCHS2, DCLRE1B, DCPS, DCST1, DCST2, DDB2, DDX31, DEK, DEMA1, DENND5A, DESI1, DGKB, DGKZ, DHFR2, DHODH, DHX30, DHX36, DHX38, DHX58, DLST, DMAC2, DMPK, DMRTA2, DMTN, DMWD, DNAAF5, DNAH1, DNAH10, DNAJB4, DNAJC1, DNAJC27, DNAJC9, DNM2, DNMT3A, DNTTIP1, DOCK3, DOCK6, DOK2, DOK7, DPAGT1, DPCD, DPF3, DPH1, DPT, DPY19L1, DRC3, DRG2, DST, DSTN, DUS4L, DUSP13B, DUSP29, DYNLRB1, DYSF, EBPL, ECM1, EDEM2, EDNRA, EFCAB5, EFEMP1, EFHD1, EFNA3, EFNA4, EFR3B, EGR1, EHBP1L1, EIF2B2, EIF2S2, EIF5, EIF5A, EIF6, ELAPOR1, ELL, ELOVL3, EML1, EML2, ENPEP, ENSA, ENTREP3, EP300, EPB41L1, EPHA10, EPHA3, EPS15, EPS8L1, ERAP1, ERAP2, ERBB2, ERBB4, ERCC2, ERCC3, ERGIC3, ERI1, ERICH4, ERP29, ERVW-1, ESR2, ESYT3, ETF1, ETV7, EVX1, EXOSC5, F10, F11, F2, F5, F7, FABP2, FADS1, FADS2, FADS3, FAF1, FAH, FAIM, FAM117B, FAM133B, FAM13B, FAM149A, FAM149B1, FAM167A, FAM171B, FAM177A1, FAM177B, FAM180B, FAM184A, FAM194C, FAM216A, FAM220A, FAM228A, FAM228B, FAM47E, FAM53C, FAM86B2, FAM89B, FANCC, FBF1, FBLN5, FBN2, FBRSL1, FBXL15, FBXL19, FBXL20, FBXO32, FBXO46, FBXW4, FCF1, FCHO1, FDFT1, FDPS, FDX2, FEN1, FER, FES, FEZ2, FGA, FGB, FGD5, FGD6, FGF11, FGF17, FGF21, FGF5, FGG, FGL1, FHL3, FIGN, FIRRM, FKBP10, FKBP1A, FKBP1B, FKBP7, FLNB, FLT1, FMO3, FN1, FNBP4, FOLH1, FOXA3, FOXC1, FOXF2, FOXO6, FOXP2, FOXQ1, FOXRED1, FRA10AC1, FRMD5, FRS2, FTCDNL1, FTO, FUBP1, FURIN, FUT1, FUT2, G6PC1, GALK1, GALNT2, GALNT4, GATA6, GATAD1, GATC, GBA1, GBF1, GBGT1, GBP3, GDF5, GDPD1, GET4, GFI1B, GFRA3, GGCX, GGT7, GID4, GIGYF2, GIP, GIPC2, GIPR, GIT1, GJA1, GJA8, GJB7, GLI1, GLMP, GLT8D1, GLYCTK, GMCL1, GMDS, GMPPB, GNA12, GNB4, GNGT2, GNL3, GNMT, GOLGA6L9, GOLPH3L, GON4L, GORAB, GOSR1, GOSR2, GP6, GPHRB, GPN3, GPR149, GPR155, GPR17, GPR22, GPR84, GPS2, GPX1, GRB2, GRB7, GRK5, GSDMA, GSDMB, GSS, GSTM1, GSTM3, GSTM4, GSTO1, GSTO2, GTF2B, GTF2E2, GUCY1A1, GUCY1B1, GYG1, GYPC, H1-6, H2AC6, H2AX, H2BC4, H4C3, HABP4, HAND2, HAPLN3, HARBI1, HAUS6, HAUS8, HBP1, HCN3, HCN4, HDAC9, HDGFL1, HDGFL3, HEATR4, HECTD4, HERPUD1, HFE, HGFAC, HHAT, HHEX, HHIPL1, HHIPL2, HIC1, HIGD2B, HIRA, HK1, HLTF, HMBS, HMGA1, HMGN3, HMGN4, HNF1A, HNRNPA0, HNRNPA1, HNRNPM, HNRNPUL1, HOMER2, HORMAD1, HOXA10, HOXA11, HOXA13, HOXA9, HOXB2, HOXB3, HOXC4, HP, HPR, HPS3, HPS6, HR, HSD17B1, HSD17B12, HSD17B6, HSD3B7, HSF2, HSF5, HSPA4, HSPD1, HSPE1, HSPG2, HTRA1, HVCN1, HYAL1, HYAL3, HYKK, HYOU1, ICA1L, IDE, IFI27L2, IFT70A, IFT70B, IGF1R, IGF2, IGF2BP1, IGF2R, IGFBP3, IHO1, IKZF3, IL16, IL17RD, IL20RB, IL6R, ILF3, ILRUN, IMMT, IMPDH2, INA, ING1, INHBC, INHBE, INKA1, INPP5B, INTS10, INTS4, IP6K1, IP6K2, IPO9, IRAG1, IRAK1BP1, IREB2, IRF6, IRS1, ISOC1, ITCH, ITGAX, ITGB5, ITIH1, ITIH3, ITIH4, IWS1, IZUMO1, JCAD, JMJD1C, KALRN, KANK2, KANSL1, KAT2A, KAT8, KBTBD4, KCND3, KCNE2, KCNH2, KCNH4, KCNIP2, KCNJ13, KCNJ5, KCNK5, KCNK7, KCNN2, KCNN3, KDELR2, KDM1B, KDM3A, KDM3B, KEAP1, KIAA0586, KIAA1586, KIAA2012, KIF11, KIF20A, KIF3C, KIFAP3, KIRREL3, KLC1, KLF3, KLHDC8B, KLHL26, KLHL29, KLHL3, KLHL38, KLKB1, KMT5A, KNG1, KPNA2, KPNA3, KRI1, KRIT1, KYAT3, L3MBTL2, LAMB2, LAMTOR2, LCMT2, LDAH, LDB1, LDLR, LGI3, LHX3, LIMS2, LIN54, LINGO4, LIPA, LIPC, LKAAEAR1, LLGL1, LMNA, LMOD1, LNPEP, LOX, LOXL4, LPA, LPL, LRAT, LRCH1, LRIG1, LRMDA, LRP4, LRRC10, LRRC37A, LRRC37A2, LRRC3C, LRRC55, LSP1, LTAP1, LTBP2, LYSMD1, LYZ, MACC1, MAD2L1, MADD, MAGI3, MAIP1, MAMSTR, MAN2A2, MANEAL, MAP1A, MAP1LC3A, MAP1S, MAP3K11, MAP3K2, MAP3K4, MAP3K7CL, MAPDA, MAPKAPK5, MAPT, MARCHF2, MARK3, MARK4, MARS2, MAS1, MAT2A, MCEE, MCF2L, MCL1, MDFIC, MDK, MED1, MED22, MED24, MEF2D, MEI1, MEIOSIN, METTL18, MEX3A, MEX3C, MFGE8, MFN1, MFSD2B, MIA3, MIEF2, MIEN1, MIGA1, MKRN2, MKRN2OS, MLEC, MLH3, MLLT10, MLX, MMP13, MMP24, MMP3, MOB4, MON1A, MORF4L1, MORN1, MORN3, MPHOSPH10, MPHOSPH9, MPO, MPV17L, MRAS, MRPL18, MRPL35, MRPL38, MRPL9, MRPS16, MRPS23, MRPS25, MRPS6, MSL2, MSRB1, MST1, MST1R, MSTO1, MTAP, MTCH2, MTF1, MTHFD1, MTHFR, MTMR11, MTMR4, MTMR9, MTRFR, MTSS1, MUC1, MUC13, MUSTN1, MXD1, MYBPC3, MYBPHL, MYH11, MYH6, MYH7, MYH7B, MYL2, MYMK, MYO10, MYO15A, MYO7B, MYO9B, MYOC, MYOCD, MYOG, MYOT, MYOZ1, MYOZ2, MYRF, MYRFL, NAA25, NACA, NAGA, NAGLU, NAT2, NAV1, NAV2, NAXD, NBEAL1, NCK1, NCKIPSD, NCOA6, NDST2, NDUFA12, NDUFA6, NDUFAF3, NDUFB10, NDUFS3, NEBL, NECTIN2, NEIL2, NEK4, NEK9, NEMP1, NEO1, NEURL1, NEURL2, NEURL4, NEUROD2, NEXN, NFE2, NFE2L2, NFKB2, NFKBIA, NFS1, NGF, NHERF4, NICN1, NISCH, NKPD1, NKX2-5, NLRP2, NME5, NME7, NME9, NOA1, NOC3L, NOL7, NOLC1, NOP58, NOS3, NPC1, NPM2, NPM3, NPPA, NPR3, NR1H3, NR2C1, NR2F6, NR3C1, NRBF2, NSF, NSFL1C, NSG2, NSRP1, NSUN3, NT5C2, NT5DC2, NT5DC3, NTAQ1, NTMT2, NTN4, NTN5, NUDT13, NUDT3, NUDT5, NUMB, NUP160, NUP210L, OASL, OAZ3, OBP2B, OGA, OGFOD2, OLFML3, OPRL1, OR10AG1, OR2W3, OR4A15, OR4A16, OR4A47, OR4B1, OR4C11, OR4C13, OR4C15, OR4C3, OR4C5, OR4C6, OR4P4, OR4S1, OR4S2, OR4X1, OR4X2, OR5AK2, OR5AP2, OR5AR1, OR5AS1, OR5D14, OR5D16, OR5D18, OR5F1, OR5I1, OR5J2, OR5L2, OR5M1, OR5M10, OR5M11, OR5M3, OR5M8, OR5M9, OR5T1, OR5T2, OR5T3, OR5W2, OR8H1, OR8H2, OR8H3, OR8I2, OR8J1, OR8J3, OR8K1, OR8K5, OR8U1, OR9G1, OR9G4, ORAI3, ORC3, ORMDL3, OSBPL9, OSM, OSR1, OVCA2, OVOL1, P2RX1, P2RX3, P2RX4, P4HTM, PACSIN3, PAFAH1B2, PAIP2B, PALLD, PAPLN, PAQR6, PBRM1, PBXIP1, PCCB, PCGF6, PCIF1, PCM1, PCNX3, PCSK7, PCSK9, PCYOX1, PDCD11, PDE11A, PDE3A, PDE5A, PDGFD, PDIA3, PDLIM4, PEMT, PEPD, PEX1, PEX26, PEX6, PFKFB4, PGA5, PGAP3, PHACTR1, PHB1, PHETA1, PHETA2, PHF20, PHIP, PHLDB2, PHLPP2, PHOSPHO1, PHTF1, PHYHIP, PIGU, PIK3CB, PINX1, PITPNM2, PITX2, PITX3, PJA2, PJVK, PKD2L2, PKLR, PKN2, PKP2, PLAC8, PLAU, PLCE1, PLCG2, PLCL1, PLCXD2, PLEK, PLEKHA1, PLEKHA3, PLEKHG1, PLEKHG3, PLEKHH3, PLEKHM1, PLG, PLGLB1, PLIN2, PLN, PLPP3, PLRG1, PLTP, PMF1, PMFBP1, PMM1, PMVK, PNLDC1, PNMT, PNPLA3, POC1B, POFUT4, POLE, POLR1A, POLR2A, POLR2B, POLR3H, POMC, POP5, PPFIA4, PPIP5K1, PPM1E, PPM1M, PPP1R1B, PPP1R36, PPP1R37, PPP1R3B, PPP2R3A, PPP2R3C, PPP2R5D, PPP4R4, PPRC1, PRAM1, PRDM16, PREX1, PRIM1, PRKAR1B, PRKAR2A, PRKAR2B, PRKCH, PRKCSH, PRKRA, PROC, PROCR, PRORP, PROS1, PROX2, PRPF3, PRR11, PRR14, PRRX1, PRSS53, PRUNE1, PSD, PSEN1, PSMA3, PSMA4, PSMA5, PSMC3, PSMC3IP, PSRC1, PTCRA, PTGES3, PTGR2, PTK2, PTK7, PTPMT1, PTPN11, PTPN22, PTPRJ, PUS10, PYROXD2, QARS1, QPCTL, QRICH1, QSOX2, QTRT1, R3HCC1L, R3HDM2, RAB11B, RAB1A, RAB23, RAB25, RAB3IL1, RAB3IP, RAB44, RAB5C, RAC1, RAD51C, RAD54L2, RAI1, RALGDS, RALY, RANGAP1, RAPGEF5, RAPH1, RAPSN, RASGEF1B, RASIP1, RASSF1, RBM12, RBM25, RBM39, RBM48, RBM5, RBM6, RBMS2, RBMXL1, RBPMS, RCOR1, RDH13, REEP1, REEP2, REEP3, REEP4, REST, RETREG3, RETSAT, REX1BD, REXO4, RFLNA, RFTN2, RFX5, RGS12, RGS19, RHOA, RIIAD1, RILPL2, RIOK3, RIT1, RMC1, RMND5A, RNASEH2C, RNF103, RNF11, RNF123, RNF141, RNF144B, RNF181, RNF214, RNF215, RNF26, RNF40, RNF43, ROMO1, RORC, RP1L1, RPEL1, RPH3A, RPL36AL, RPL3L, RPL6, RPL7A, RPL7L1, RPRD2, RPRML, RPS10, RPS2, RPS6KL1, RPUSD4, RRAGA, RRBP1, RSBN1, RSF1, RSPH6A, RTN4RL1, S1PR5, SACK1C, SAMD8, SAMHD1, SAMM50, SANBR, SARS1, SATB2, SAXO1, SAYSD1, SBNO1, SCAMP3, SCAND1, SCARA5, SCARB1, SCGN, SCMH1, SCN10A, SCN11A, SCN5A, SCUBE1, SCUBE2, SCYL3, SDCBP2, SDCCAG8, SEC24C, SEC24D, SEC31A, SEC61A2, SEL1L2, SELE, SELENBP1, SELL, SELP, SEMA3C, SEMA3F, SEMA4A, SEMA5A, SEMA6C, SEPTIN3, SEPTIN4, SERHL2, SERINC1, SERPINA1, SERPINA10, SERPINH1, SERTAD4, SETD1A, SETDB1, SF3A3, SF3B1, SF3B4, SFMBT1, SFR1, SFTPB, SFTPC, SFXN2, SFXN4, SGMS1, SGSM2, SH2B3, SH3PXD2A, SH3RF1, SHC1, SHE, SHISA4, SHISA8, SHROOM1, SHROOM3, SIDT2, SIK3, SIPA1, SIX5, SKA2, SKI, SKIDA1, SLC12A2, SLC16A1, SLC17A1, SLC17A2, SLC17A3, SLC17A4, SLC19A2, SLC1A4, SLC22A1, SLC22A2, SLC22A23, SLC22A3, SLC22A4, SLC22A5, SLC25A26, SLC25A44, SLC26A4, SLC27A6, SLC2A12, SLC2A6, SLC35A1, SLC35D2, SLC35D4, SLC35F1, SLC35G2, SLC35G6, SLC37A4, SLC39A13, SLC39A8, SLC44A2, SLC5A3, SLC68A1, SLC6A4, SLC71A2, SLFNL1, SLK, SLMAP, SMAD3, SMAD7, SMARCA4, SMDT1, SMG5, SMG6, SMG8, SMIM18, SMIM29, SMIM8, SMUG1, SNCAIP, SNF8, SNORC, SNRNP27, SNRNP35, SNRPC, SNRPD2, SNRPF, SNU13, SNX21, SNX27, SNX32, SOD2, SORT1, SOX7, SPAG4, SPATA25, SPATS2L, SPC24, SPCS1, SPI1, SPOCK1, SPPL2C, SPPL3, SPSB2, SPTSSA, SQLE, SREBF1, SREBF2, SRFBP1, SRR, SSH2, SSPN, SSR2, SSR3, SSRP1, ST3GAL4, STAB1, STAB2, STAC2, STAC3, STAG1, STARD3, STBD1, STH, STIMATE, STKLD1, STN1, STRC, STX19, STX1B, STX4, STXBP5, SUFU, SULT2B1, SUMO1, SUN1, SUPT4H1, SURF1, SURF2, SURF4, SURF6, SV2A, SWAP70, SYMPK, SYN3, SYNE1, SYNE2, SYNPO2L, SYPL2, SYT11, SYT14, TACC2, TACR2, TAF1A, TAF5, TAFA2, TAGLN, TAGLN3, TARS2, TBC1D12, TBC1D32, TBC1D7, TBPL1, TBX20, TBX5, TC2N, TCAP, TCEA2, TCF20, TCF21, TCF7L2, TCTA, TDRD10, TDRD15, TDRD9, TDRKH, TEF, TEN1, TENT5C, TES, TEX14, TEX2, TFEC, TFPI, TGFB1, TGFB2, THAP5, THAP9, THBS3, THOC5, TIMCC, TIMM17A, TIMM29, TIMM9, TIMP3, TIPARP, TLR3, TLR9, TM6SF1, TMED1, TMED10, TMEM106B, TMEM116, TMEM150A, TMEM170A, TMEM176A, TMEM176B, TMEM183A, TMEM258, TMEM40, TMEM41B, TMEM59L, TMEM79, TMEM91, TMEM9B, TNFRSF13C, TNFSF12, TNKS, TNNT3, TNS1, TOM1L2, TOMM20L, TOMM40, TP53BP1, TP53I13, TP53I3, TP53INP2, TPBG, TPMT, TRAF3IP3, TRAFD1, TRAIP, TREX1, TRIM22, TRIM37, TRIM38, TRIM47, TRIM48, TRIM49B, TRIM5, TRIM51, TRIM58, TRIM64C, TRIM65, TRMT61A, TRPC4AP, TSEN2, TSPAN14, TSPAN15, TSPOAP1, TSR1, TTC21A, TTC39A, TTLL6, TTN, TUBA8, TUBG1, TUBG2, TUBGCP4, TUFT1, TVP23B, TWF2, TWIST1, TXNDC12, TXNL4B, TYW5, UBA52, UBA7, UBE2D3, UBE2G1, UBE2Q1, UBE2Z, UBQLN4, UBXN2A, UFD1, UGGT1, UMPS, UNC119B, UNC13D, UNK, UQCC1, UQCC5, UROC1, USP15, USP19, USP24, USP34, USP36, USP39, USP4, USP48, USP53, USP54, UST, UTP11, VAMP5, VAMP8, VANGL1, VCAN, VCL, VDAC2, VEGFA, VEPH1, VEZT, VKORC1, VPS11, VPS45, VWF, WASF3, WBP1L, WBP2, WBP2NL, WDCP, WDR12, WDR48, WDR5, WDR59, WDR6, WDR82, WFDC10B, WFDC3, WHAMM, WIPF1, WNT2, WNT3, WNT8A, WNT9B, XCL1, XCL2, XIRP1, XPO1, XPO7, XRCC3, XRCC6, XXYLT1, YBX2, YEATS4, YIPF2, YLPM1, YRDC, YY1AP1, ZBTB38, ZBTB4, ZBTB7B, ZBTB7C, ZC2HC1C, ZC3HC1, ZCCHC10, ZCCHC14, ZEB2, ZFHX3, ZFP1, ZFPM1, ZFPM2, ZFYVE1, ZFYVE21, ZMIZ1, ZNF19, ZNF292, ZNF322, ZNF335, ZNF367, ZNF408, ZNF410, ZNF451, ZNF469, ZNF474, ZNF629, ZNF638, ZNF639, ZNF646, ZNF652, ZNF653, ZNF664, ZNF668, ZNF768, ZNF831, ZPBP2, ZPR1, ZSWIM8, ZXDC, ZZEF1

Column: 41467_2025_62419_MOESM16_ESM.xlsx-Supplementary_Data_14-Unnamed_8
Genes (1801): A4GALT, A4GNT, AAGAB, AAMDC, ABCA1, ABCA10, ABCA5, ABCA6, ABCA9, ABCB9, ABCG5, ABCG8, ABHD10, ABHD15, ABHD17C, ABHD2, ABI2, ABI3, ACAD10, ACAP1, ACAT2, ACBD4, ACO2, ACOT1, ACOT2, ACOX1, ACP2, ACSM6, ACSS2, ACTR10, ACTR1A, ACVR2B, ACYP1, ADAM15, ADAMTS13, ADAMTS7, ADAMTSL2, ADAMTSL4, ADAP1, ADCY3, ADGRL2, ADK, ADORA1, ADPGK, AGAP5, AGBL2, AGO2, AGPAT4, AGPS, AHCY, AIDA, AK5, AKAP6, ALAS1, ALDH1A2, ALDH2, ALKAL2, ALKBH5, AMBRA1, AMIGO1, AMIGO3, AMT, AMZ1, ANGPTL4, ANGPTL6, ANKFY1, ANKRD10, ANKRD13B, ANKRD44, ANKRD9, ANO1, ANO2, ANXA11, ANXA4, ANXA9, AOC1, AOC3, AOPEP, AP1M2, AP3B1, AP3B2, AP3M1, AP4B1, APEH, APH1A, APOA1, APOA5, APOB, APOC1, APOC2, APOC4, APOE, APOH, AQP11, AREL1, ARF4, ARFGAP2, ARHGAP1, ARHGAP10, ARHGAP15, ARHGAP24, ARHGAP26, ARHGAP27, ARHGAP42, ARHGAP9, ARHGEF2, ARHGEF25, ARHGEF26, ARHGEF7, ARID4A, ARIH2, ARL13B, ARL17A, ARL17B, ARL3, ARL6IP4, ARLN, ARMC8, ARMH3, ARMH4, ARMS2, ARNT, ARNT2, AS3MT, ASAH1, ASAH2, ASH1L, ASIC3, ASIP, ASZ1, ATAD2, ATAD2B, ATAD5, ATG13, ATG4D, ATG9B, ATIC, ATP1B1, ATP2A3, ATP2B1, ATP2B2, ATP5F1B, ATP5MC1, ATP5MK, ATP6V0A1, ATP6V0A2, ATPAF2, ATXN1, ATXN1L, ATXN2, ATXN7L2, AXL, B3GNT3, B3GNT8, B4GALNT2, B9D2, BACH1, BAG2, BAG3, BAG5, BASP1, BAZ2A, BBS4, BCAM, BCAP29, BCAR1, BCAS3, BCKDHA, BCKDK, BCL2L15, BCL7C, BECN1, BEND6, BEST3, BFSP1, BGLAP, BLK, BLMH, BLTP3A, BLZF1, BMP1, BMPR2, BNIP1, BOLA1, BOLL, BORCS7, BRAP, BRD3, BRD8, BROX, BSN, BSND, BTBD1, BTBD16, BTN3A2, BUD13, C12orf43, C15orf40, C19orf38, C1QTNF4, C1R, C1S, C1orf122, C1orf167, C1orf185, C1orf54, C1orf74, C20orf173, C22orf39, C2CD4D, C2orf68, C2orf69, C3orf22, C3orf62, C4BPA, C4BPB, C5orf47, C6orf163, CA14, CABCOCO1, CABLES1, CACFD1, CALCOCO2, CALCRL, CALHM1, CALHM2, CALHM3, CAMK1D, CAMK2D, CAMK2G, CAMKK2, CAMKV, CAND2, CAPG, CARD8, CARF, CARM1, CARMIL1, CARS2, CASC3, CASQ2, CAST, CASTOR1, CASZ1, CATSPER2, CATSPERB, CAV1, CAV2, CAVIN1, CBLC, CBR4, CBX5, CCDC134, CCDC141, CCDC157, CCDC158, CCDC181, CCDC38, CCDC62, CCDC63, CCDC71, CCDC71L, CCDC85C, CCDC92, CCDC97, CCNL1, CCR10, CCT2, CD28, CDC123, CDC14B, CDC23, CDC25C, CDC27, CDC42, CDC42SE1, CDC45, CDH13, CDHR4, CDK12, CDK2AP1, CDK3, CDK6, CDK8, CDKN1A, CDKN2A, CDKN2B, CDKN2C, CDKN2D, CEBPG, CEL, CELA3B, CELF1, CELF3, CELSR2, CELSR3, CEMIP, CENPM, CENPO, CENPW, CEP112, CEP250, CEP68, CEP70, CEP85L, CERS2, CETP, CFAP119, CFAP161, CFAP206, CFAP43, CFAP58, CFAP70, CFDP1, CFL2, CFTR, CGA, CGN, CHADL, CHCHD1, CHMP3, CHRM4, CHRNA3, CHRNA5, CHRNB1, CHRNB4, CHST13, CHST6, CHST8, CIART, CKAP5, CKB, CKM, CKMT1A, CLCN6, CLDN5, CLK2, CLNS1A, CLP1, CLSTN3, CMTM5, CMTR2, CNBD2, CNNM2, CNPY3, CNRIP1, CNTNAP1, COASY, COG5, COL17A1, COL4A1, COL4A2, COL7A1, COMTD1, COPS4, COPZ1, COQ10B, CORO6, COX19, CPEB1, CPEB4, CPNE1, CPNE5, CPS1, CPSF7, CREB3L1, CREB5, CREBRF, CRHR1, CRIM1, CRLF1, CRLF3, CSE1L, CSF3, CSRNP1, CSTPP1, CTDNEP1, CTDSPL, CTF1, CTNNA1, CTPS1, CTRB1, CTRB2, CTSA, CTSB, CTSH, CTSK, CTSS, CTSW, CTTNBP2, CUEDC2, CUL7, CUX2, CXCL12, CYB561D1, CYB5D2, CYB5R3, CYP17A1, CYP20A1, CYP27C1, CYP2A6, CYP2C8, CYP2D6, CYP46A1, CYP4V2, CYTH1, DAB2IP, DAG1, DAGLB, DALRD3, DAP3, DCAF4, DCAKD, DCHS2, DCLRE1B, DCPS, DCST1, DCST2, DDB2, DDX31, DEK, DEMA1, DENND5A, DESI1, DGKB, DGKZ, DHFR2, DHODH, DHX30, DHX36, DHX38, DHX58, DLST, DMAC2, DMPK, DMRTA2, DMTN, DMWD, DNAAF5, DNAH1, DNAH10, DNAJB4, DNAJC1, DNAJC27, DNAJC9, DNM2, DNMT3A, DNTTIP1, DOCK3, DOCK6, DOK2, DOK7, DPAGT1, DPCD, DPF3, DPH1, DPT, DPY19L1, DRC3, DRG2, DST, DSTN, DUS4L, DUSP13B, DUSP29, DYNLRB1, DYSF, EBPL, ECM1, EDEM2, EDNRA, EFCAB5, EFEMP1, EFHD1, EFNA3, EFNA4, EFR3B, EGR1, EHBP1L1, EIF2B2, EIF2S2, EIF5, EIF5A, EIF6, ELAPOR1, ELL, ELOVL3, EML1, EML2, ENPEP, ENSA, ENTREP3, EP300, EPB41L1, EPHA10, EPHA3, EPS15, EPS8L1, ERAP1, ERAP2, ERBB2, ERBB4, ERCC2, ERCC3, ERGIC3, ERI1, ERICH4, ERP29, ERVW-1, ESR2, ESYT3, ETF1, ETV7, EVX1, EXOSC5, F10, F11, F2, F5, F7, FABP2, FADS1, FADS2, FADS3, FAF1, FAH, FAIM, FAM117B, FAM133B, FAM13B, FAM149A, FAM149B1, FAM167A, FAM171B, FAM177A1, FAM177B, FAM180B, FAM184A, FAM194C, FAM216A, FAM220A, FAM228A, FAM228B, FAM47E, FAM53C, FAM86B2, FAM89B, FANCC, FBF1, FBLN5, FBN2, FBRSL1, FBXL15, FBXL19, FBXL20, FBXO32, FBXO46, FBXW4, FCF1, FCHO1, FDFT1, FDPS, FDX2, FEN1, FER, FES, FEZ2, FGA, FGB, FGD5, FGD6, FGF11, FGF17, FGF21, FGF5, FGG, FGL1, FHL3, FIGN, FIRRM, FKBP10, FKBP1A, FKBP1B, FKBP7, FLNB, FLT1, FMO3, FN1, FNBP4, FNDC3A, FOLH1, FOXA3, FOXC1, FOXF2, FOXO6, FOXP2, FOXQ1, FOXRED1, FRA10AC1, FRMD5, FRS2, FTCDNL1, FTO, FUBP1, FURIN, FUT1, FUT2, G6PC1, GALK1, GALNT2, GALNT4, GATA6, GATAD1, GATC, GBA1, GBF1, GBGT1, GBP3, GDF5, GDPD1, GET4, GFI1B, GFRA3, GGCX, GGT7, GID4, GIGYF2, GIP, GIPC2, GIPR, GIT1, GJA1, GJA8, GJB7, GLI1, GLMP, GLT8D1, GLYCTK, GMCL1, GMDS, GMPPB, GNA12, GNB4, GNGT2, GNL3, GNMT, GOLGA6L9, GOLPH3L, GON4L, GORAB, GOSR1, GOSR2, GP6, GPHRB, GPN3, GPR149, GPR155, GPR17, GPR22, GPR84, GPS2, GPX1, GRB2, GRB7, GRK5, GSDMA, GSDMB, GSS, GSTM1, GSTM3, GSTM4, GSTO1, GSTO2, GTF2B, GTF2E2, GUCY1A1, GUCY1B1, GYG1, GYPC, H1-6, H2AC6, H2AX, H2BC4, H4C3, HABP4, HAND2, HAPLN3, HARBI1, HAUS6, HAUS8, HBP1, HCN3, HCN4, HDAC9, HDGFL1, HDGFL3, HEATR4, HECTD4, HERPUD1, HFE, HGFAC, HHAT, HHEX, HHIPL1, HHIPL2, HIC1, HIGD2B, HIRA, HK1, HLTF, HMBS, HMGA1, HMGN3, HMGN4, HNF1A, HNRNPA0, HNRNPA1, HNRNPM, HNRNPUL1, HOMER2, HORMAD1, HOXA10, HOXA11, HOXA13, HOXA9, HOXB2, HOXB3, HOXC4, HP, HPR, HPS3, HPS6, HR, HSD17B1, HSD17B12, HSD17B6, HSD3B7, HSF2, HSF5, HSPA4, HSPD1, HSPE1, HSPG2, HTRA1, HVCN1, HYAL1, HYAL3, HYKK, HYOU1, ICA1L, IDE, IFI27L2, IFT70A, IFT70B, IGF1R, IGF2, IGF2BP1, IGF2R, IGFBP3, IHO1, IKZF3, IL16, IL17RD, IL20RB, IL6R, ILF3, ILRUN, IMMT, IMPDH2, INA, ING1, INHBC, INHBE, INKA1, INPP5B, INTS10, INTS4, IP6K1, IP6K2, IPO9, IRAG1, IRAK1BP1, IREB2, IRF6, IRS1, ISOC1, ITCH, ITGAX, ITGB5, ITIH1, ITIH3, ITIH4, IWS1, IZUMO1, JCAD, JMJD1C, KALRN, KANK2, KANSL1, KAT2A, KAT8, KBTBD4, KCND3, KCNE2, KCNH2, KCNH4, KCNIP2, KCNJ13, KCNJ5, KCNK5, KCNK7, KCNN2, KCNN3, KDELR2, KDM1B, KDM3A, KDM3B, KEAP1, KIAA0586, KIAA1586, KIAA2012, KIF11, KIF20A, KIF3C, KIFAP3, KIRREL3, KLC1, KLF3, KLHDC8B, KLHL26, KLHL29, KLHL3, KLHL38, KLKB1, KMT5A, KNG1, KPNA2, KPNA3, KRI1, KRIT1, KYAT3, L3MBTL2, LAMB2, LAMTOR2, LCMT2, LDAH, LDB1, LDLR, LGI3, LHX3, LIMS2, LIN54, LINGO4, LIPA, LIPC, LKAAEAR1, LLGL1, LMNA, LMOD1, LNPEP, LOX, LOXL4, LPA, LPL, LRAT, LRCH1, LRIG1, LRMDA, LRP4, LRRC10, LRRC37A, LRRC37A2, LRRC3C, LRRC55, LSP1, LTAP1, LTBP2, LYSMD1, LYZ, MACC1, MAD2L1, MADD, MAGI3, MAIP1, MAMSTR, MAN2A2, MANEAL, MAP1A, MAP1LC3A, MAP1S, MAP3K11, MAP3K2, MAP3K4, MAP3K7CL, MAPDA, MAPKAPK5, MAPT, MARCHF2, MARK3, MARK4, MARS2, MAS1, MAT2A, MCEE, MCF2L, MCL1, MDFIC, MDK, MED1, MED22, MED24, MEF2D, MEI1, MEIOSIN, METTL18, MEX3A, MEX3C, MFGE8, MFN1, MFSD2B, MIA3, MIEF2, MIEN1, MIGA1, MKRN2, MKRN2OS, MLEC, MLH3, MLLT10, MLX, MMP13, MMP24, MMP3, MOB4, MON1A, MORF4L1, MORN1, MORN3, MPHOSPH10, MPHOSPH9, MPO, MPV17L, MRAS, MRPL18, MRPL35, MRPL38, MRPL9, MRPS16, MRPS23, MRPS25, MRPS6, MSL2, MSRB1, MST1, MST1R, MSTO1, MTAP, MTCH2, MTF1, MTHFD1, MTHFR, MTMR11, MTMR4, MTMR9, MTRFR, MTSS1, MUC1, MUC13, MUSTN1, MXD1, MYBPC3, MYBPHL, MYH11, MYH6, MYH7, MYH7B, MYL2, MYMK, MYO10, MYO15A, MYO7B, MYO9B, MYOC, MYOCD, MYOG, MYOT, MYOZ1, MYOZ2, MYRF, MYRFL, NAA25, NACA, NAGA, NAGLU, NAT2, NAV1, NAV2, NAXD, NBEAL1, NCK1, NCKIPSD, NCOA6, NDST2, NDUFA12, NDUFA6, NDUFAF3, NDUFB10, NDUFS3, NEBL, NECTIN2, NEIL2, NEK4, NEK9, NEMP1, NEO1, NEURL1, NEURL2, NEURL4, NEUROD2, NEXN, NFE2, NFE2L2, NFKB2, NFKBIA, NFS1, NGF, NHERF4, NICN1, NISCH, NKPD1, NKX2-5, NLRP2, NME5, NME7, NME9, NOA1, NOC3L, NOL7, NOLC1, NOP58, NOS3, NPC1, NPM2, NPM3, NPPA, NPR3, NR1H3, NR2C1, NR2F6, NR3C1, NRBF2, NSF, NSFL1C, NSG2, NSRP1, NSUN3, NT5C2, NT5DC2, NT5DC3, NTAQ1, NTMT2, NTN4, NTN5, NUDT13, NUDT3, NUDT5, NUMB, NUP160, NUP210L, OASL, OAZ3, OBP2B, OGA, OGFOD2, OLFML3, OPRL1, OR10AG1, OR2W3, OR4A15, OR4A16, OR4A47, OR4B1, OR4C11, OR4C13, OR4C15, OR4C3, OR4C5, OR4C6, OR4P4, OR4S1, OR4S2, OR4X1, OR4X2, OR5AK2, OR5AP2, OR5AR1, OR5AS1, OR5D14, OR5D16, OR5D18, OR5F1, OR5I1, OR5J2, OR5L2, OR5M1, OR5M10, OR5M11, OR5M3, OR5M8, OR5M9, OR5T1, OR5T2, OR5T3, OR5W2, OR8H1, OR8H2, OR8H3, OR8I2, OR8J1, OR8J3, OR8K1, OR8K5, OR8U1, OR9G1, OR9G4, ORAI3, ORC3, ORMDL3, OSBPL9, OSM, OSR1, OVCA2, OVOL1, P2RX1, P2RX3, P2RX4, P4HTM, PACSIN3, PAFAH1B2, PAIP2B, PALLD, PAPLN, PAQR6, PBRM1, PBXIP1, PCCB, PCGF6, PCIF1, PCM1, PCNX3, PCSK7, PCSK9, PCYOX1, PDCD11, PDE11A, PDE3A, PDE5A, PDGFD, PDIA3, PDLIM4, PEMT, PEPD, PEX1, PEX26, PEX6, PFKFB4, PGA5, PGAP3, PHACTR1, PHB1, PHETA1, PHETA2, PHF20, PHIP, PHLDB2, PHLPP2, PHOSPHO1, PHTF1, PHYHIP, PIGU, PIK3CB, PINX1, PITPNM2, PITX2, PITX3, PJA2, PJVK, PKD2L2, PKLR, PKN2, PKP2, PLAC8, PLAU, PLCE1, PLCG2, PLCL1, PLCXD2, PLEK, PLEKHA1, PLEKHA3, PLEKHG1, PLEKHG3, PLEKHH3, PLEKHM1, PLG, PLGLB1, PLIN2, PLN, PLPP3, PLRG1, PLTP, PMF1, PMFBP1, PMM1, PMVK, PNLDC1, PNMT, PNPLA3, POC1B, POFUT4, POLE, POLR1A, POLR2A, POLR2B, POLR3H, POMC, POP5, PPFIA4, PPIP5K1, PPM1E, PPM1M, PPP1R1B, PPP1R36, PPP1R37, PPP1R3B, PPP2R3A, PPP2R3C, PPP2R5D, PPP4R4, PPRC1, PRAM1, PRDM16, PREX1, PRIM1, PRKAR1B, PRKAR2A, PRKAR2B, PRKCH, PRKCSH, PRKRA, PROC, PROCR, PRORP, PROS1, PROX2, PRPF3, PRR11, PRR14, PRRX1, PRSS53, PRUNE1, PSD, PSEN1, PSMA3, PSMA4, PSMA5, PSMC3, PSMC3IP, PSRC1, PTCRA, PTGES3, PTGR2, PTK2, PTK7, PTPMT1, PTPN11, PTPN22, PTPRJ, PUS10, PYROXD2, QARS1, QPCTL, QRICH1, QSOX2, QTRT1, R3HCC1L, R3HDM2, RAB11B, RAB1A, RAB23, RAB25, RAB3IL1, RAB3IP, RAB44, RAB5C, RAC1, RAD51C, RAD54L2, RAI1, RALGDS, RALY, RANGAP1, RAPGEF5, RAPH1, RAPSN, RASGEF1B, RASIP1, RASSF1, RBM12, RBM25, RBM39, RBM48, RBM5, RBM6, RBMS2, RBMXL1, RBPMS, RCOR1, RDH13, REEP1, REEP2, REEP3, REEP4, REST, RETREG3, RETSAT, REX1BD, REXO4, RFLNA, RFTN2, RFX5, RGS12, RGS19, RHOA, RIIAD1, RILPL2, RIOK3, RIT1, RMC1, RMND5A, RNASEH2C, RNF103, RNF11, RNF123, RNF141, RNF144B, RNF181, RNF214, RNF215, RNF26, RNF40, RNF43, ROMO1, RORC, RP1L1, RPEL1, RPH3A, RPL36AL, RPL3L, RPL6, RPL7A, RPL7L1, RPRD2, RPRML, RPS10, RPS2, RPS6KL1, RPUSD4, RRAGA, RRBP1, RSBN1, RSF1, RSPH6A, RTN4RL1, S1PR5, SACK1C, SAMD8, SAMHD1, SAMM50, SANBR, SARS1, SATB2, SAXO1, SAYSD1, SBNO1, SCAMP3, SCAND1, SCARA5, SCARB1, SCGN, SCMH1, SCN10A, SCN11A, SCN5A, SCUBE1, SCUBE2, SCYL3, SDCBP2, SDCCAG8, SEC24C, SEC24D, SEC31A, SEC61A2, SEL1L2, SELE, SELENBP1, SELL, SELP, SEMA3C, SEMA3F, SEMA4A, SEMA5A, SEMA6C, SEPTIN3, SEPTIN4, SERHL2, SERINC1, SERPINA1, SERPINA10, SERPINH1, SERTAD4, SETD1A, SETDB1, SF3A3, SF3B1, SF3B4, SFMBT1, SFR1, SFTPB, SFTPC, SFXN2, SFXN4, SGMS1, SGSM2, SH2B3, SH3PXD2A, SH3RF1, SHC1, SHE, SHISA4, SHISA8, SHROOM1, SHROOM3, SIDT2, SIK3, SIPA1, SIX5, SKA2, SKI, SKIDA1, SLC12A2, SLC16A1, SLC17A1, SLC17A2, SLC17A3, SLC17A4, SLC19A2, SLC1A4, SLC22A1, SLC22A2, SLC22A23, SLC22A3, SLC22A4, SLC22A5, SLC25A26, SLC25A44, SLC26A4, SLC27A6, SLC2A12, SLC2A6, SLC35A1, SLC35D2, SLC35D4, SLC35F1, SLC35G2, SLC35G6, SLC37A4, SLC39A13, SLC39A8, SLC44A2, SLC5A3, SLC68A1, SLC6A4, SLC71A2, SLFNL1, SLK, SLMAP, SMAD3, SMAD7, SMARCA4, SMDT1, SMG5, SMG6, SMG8, SMIM18, SMIM29, SMIM8, SMUG1, SNCAIP, SNF8, SNORC, SNRNP27, SNRNP35, SNRPC, SNRPD2, SNRPF, SNU13, SNX21, SNX27, SNX32, SOD2, SORT1, SOX7, SPAG4, SPATA25, SPATS2L, SPC24, SPCS1, SPI1, SPOCK1, SPPL2C, SPPL3, SPSB2, SPTSSA, SQLE, SREBF1, SREBF2, SRFBP1, SRR, SSH2, SSPN, SSR2, SSR3, SSRP1, ST3GAL4, STAB1, STAB2, STAC2, STAC3, STAG1, STARD3, STBD1, STH, STIMATE, STKLD1, STN1, STRC, STX19, STX1B, STX4, STXBP5, SUFU, SULT2B1, SUMO1, SUN1, SUPT4H1, SURF1, SURF2, SURF4, SURF6, SV2A, SWAP70, SYMPK, SYN3, SYNE1, SYNE2, SYNPO2L, SYPL2, SYT11, SYT14, TACC2, TACR2, TAF1A, TAF5, TAFA2, TAGLN, TAGLN3, TARS2, TBC1D12, TBC1D32, TBC1D7, TBPL1, TBX20, TBX5, TC2N, TCAP, TCEA2, TCF20, TCF21, TCF7L2, TCTA, TDRD10, TDRD15, TDRD9, TDRKH, TEF, TEN1, TENT5C, TES, TEX14, TEX2, TFEC, TFPI, TGFB1, TGFB2, THAP5, THAP9, THBS3, THOC5, TIMCC, TIMM17A, TIMM29, TIMM9, TIMP3, TIPARP, TLR3, TLR9, TM6SF1, TMED1, TMED10, TMEM106B, TMEM116, TMEM150A, TMEM170A, TMEM176A, TMEM176B, TMEM183A, TMEM258, TMEM40, TMEM41B, TMEM59L, TMEM79, TMEM91, TMEM9B, TNFRSF13C, TNFSF12, TNKS, TNNT3, TNS1, TOM1L2, TOMM20L, TOMM40, TP53BP1, TP53I13, TP53I3, TP53INP2, TPBG, TPMT, TRAF3IP3, TRAFD1, TRAIP, TREX1, TRIM22, TRIM37, TRIM38, TRIM47, TRIM48, TRIM49B, TRIM5, TRIM51, TRIM58, TRIM64C, TRIM65, TRMT61A, TRPC4AP, TSEN2, TSPAN14, TSPAN15, TSPOAP1, TSR1, TTC21A, TTC39A, TTLL6, TTN, TUBA8, TUBG1, TUBG2, TUBGCP4, TUFT1, TVP23B, TWF2, TWIST1, TXNDC12, TXNL4B, TYW5, UBA52, UBA7, UBE2D3, UBE2G1, UBE2Q1, UBE2Z, UBQLN4, UBXN2A, UFD1, UGGT1, UMPS, UNC119B, UNC13D, UNK, UQCC1, UQCC5, UROC1, USP15, USP19, USP24, USP34, USP36, USP39, USP4, USP48, USP53, USP54, UST, UTP11, VAMP5, VAMP8, VANGL1, VCAN, VCL, VDAC2, VEGFA, VEPH1, VEZT, VKORC1, VPS11, VPS45, VWF, WASF3, WBP1L, WBP2, WBP2NL, WDCP, WDR12, WDR48, WDR5, WDR59, WDR6, WDR82, WFDC10B, WFDC3, WHAMM, WIPF1, WNT2, WNT3, WNT8A, WNT9B, XCL1, XCL2, XIRP1, XPO1, XPO7, XRCC3, XRCC6, XXYLT1, YBX2, YEATS4, YIPF2, YLPM1, YRDC, YY1AP1, ZBTB38, ZBTB4, ZBTB7B, ZBTB7C, ZC2HC1C, ZC3HC1, ZCCHC10, ZCCHC14, ZEB2, ZFHX3, ZFP1, ZFPM1, ZFPM2, ZFYVE1, ZFYVE21, ZMIZ1, ZNF19, ZNF292, ZNF322, ZNF335, ZNF367, ZNF408, ZNF410, ZNF451, ZNF469, ZNF474, ZNF629, ZNF638, ZNF639, ZNF646, ZNF652, ZNF653, ZNF664, ZNF668, ZNF768, ZNF831, ZPBP2, ZPR1, ZSWIM8, ZXDC, ZZEF1
